Paper: PMC13508498
Source: Rummagene, which extracts columns of genes from supplementary tables. Genes are given as human symbols even where the study used another organism, and not in the table's order.

Column: v1.xml-Table_2-Gene
Genes (7): DAPK1, HAS2, CRYAB, CYP1B1, BDNF, PLAU, PDGFRB
